Paper: PMC12552882
Source: Rummagene, which extracts columns of genes from supplementary tables. Genes are given as human symbols even where the study used another organism, and not in the table's order.

Column: biol-2025-1133.nxml-Table_2-Autoantibody
Genes (6): UCHL1 DDX53 GAGE7 APEX1 MUC1 SOX2
